Paper: PMC4701130
Source: Rummagene, which extracts columns of genes from supplementary tables. Genes are given as human symbols even where the study used another organism, and not in the table's order.

Column: pone.0145100.s004.docx-0-Gene
Caption: oligoprimers designed to amplify different DNA targets (100, 200, 300, 400 and 600 bp) (**S2 Table**)  Primer sequences (forward and reverse) used for Multiplex PCR.(DOCX)  Click here for additional data file
Genes (4): ZBTB16, TBXAS1, AFF1, RAG1
